Paper: PMC11719773
Source: Rummagene, which extracts columns of genes from supplementary tables. Genes are given as human symbols even where the study used another organism, and not in the table's order.

Column: NIHMS2043401-supplement-Supplementary_material-1.pdf-1-Unnamed_1
Genes (17): IL6 MRC1 TCEAL1 BECN1 PAX7 LRRK2 VCAM1 MFN1 GAPDH YBX1 PECAM1 MYOD1 MAP1LC3B ATXN1 ATG5 PTPRC MYOG
